Paper: PMC7239856
Gene lists read by software from the paper's tables and supplementary files (Rummagene). Names were converted to human gene symbols, whatever the organism studied; row order is not kept.

Column: 41598_2020_Article_65061.nxml--Gene
Caption: Polymerase kit (Invitrogen, Thermo Fisher Scientific, USA) with specific forward and reverse primers (Table **3**)  Oligonucleotide target primer sequencesFLT3NPM1DNMT3AIDH1IDH2R172
Genes (5): DNMT3A FLT3 IDH1 IDH2 NPM1
